Paper: PMC9176120
Gene lists read by software from the paper's tables and supplementary files (Rummagene). Names were converted to human gene symbols, whatever the organism studied; row order is not kept.

Column: JHA2-3-475-s002.docx-0-Gene_refGene
Caption: in the two representative families with several cases of HM are reported in Tables **S2–S5**  Supporting Information  Click here for additional data file
Genes (64): ACY3 VPS26B SVIL MAST4 RYR3 LMNTD1 ZSWIM9 TRMT44 PRDM9 CNGA3 AHNAK2 COL4A4 SWT1 RELN ASPH NTM FRMD6 ASTL LRPAP1 LRRC43 SIRT4 TEKT4 SERPINE3 TNRC18 PATJ STAMBP RGPD4 CCDC33 MRGPRE SLITRK6 ADAMTS16 SLC7A9 VAMP5 POTEM PLCD4 ZNF142 CACNA1H H1-7 POLN CHRND PRPH SLIT3 ZNF469 CCDC175 CHD6 UBE4B ATOH8 TTYH1 RBMXL2 ITPR2 RPA4 WDR20 AGAP6 CASKIN1 KLK14 MMP17 OSBPL8 DACT1 VRK3 SLC38A2 SBF2 OS9 KLK7 GLYR1

Column: JHA2-3-475-s004.docx-0-Gene_refGene
Caption: family was 65 in family #126 (Table S2) and 145 in family #127 (Table **S3**)  Supporting Information  Click here for additional data file
Genes (139): APOLD1 CCT2 KLHL29 KHDRBS1 PRSS48 ETAA1 CCNL1 ZNF496 RNF122 TRANK1 IRF9 P2RY4 SECISBP2L ENO4 POLE4 YLPM1 KALRN PIF1 SMAD3 RGS3 RPGRIP1 RRBP1 SEC16A IL17RA PIGK LOC647264 DUS3L KCNK10 RAB5A IGSF10 MEIOC TTC14 RCN2 DHRS2 SEMA4F CNTNAP3B SCN11A TFEB ZDHHC23 CIMIP6 NRL NID2 DPYSL5 SLC39A6 DHFR2 PRR14L ZNG1E OR2G2 TNRC6B DNAJA2 TPI1 PCDHGA10 MME BMP15 DNAH1 AHNAK2 ZDHHC8 ATR STXBP1 COL4A5 NXT2 OSBPL7 CARTPT SGO1 TMEM179 ZBTB45 COL7A1 USP6 CUBN PCDHB9 INTS2 STAU1 ARHGEF28 ZNF444 ZSCAN20 MUC4 ITIH1 APOH TANC2 HTR3E OR1E1 SEC31B FOXN1 XIRP1 AXIN2 DDX31 NUP188 TBX2 CCDC40 SNX27 SEPTIN4 PTPN2 CELSR3 ADGRG5 CD96 FHOD3 DCLRE1B SUN1 ZNF443 LAMA3 POSTN DAGLB BCL9 SLC6A16 HEPHL1 ZNF77 DNAH10 BHLHA9 AGBL5 GOLGA8T ANXA9 CA11 CNGB1 PCDHB1 TRAF1 ACADVL KIAA0040 FITM1 PRR16 NFAT5 KIF26B SHOC1 TTC21A BSG EP400 TMEM168 AGAP5 TNIP2 HMGCS2 UNC13B OR1D4 ZNF619 PCDHGB4 MIA3 ASTN1 MAP4 ZNF79 SLC25A24 ANK3

Column: JHA2-3-475-s003.docx-0-Gene_1
Caption: in the two representative families with several cases of HM are reported in Tables S2–**S5**  Supporting Information  Click here for additional data file
Genes (6): TYRO3 DPP10 PTEN MED12 CLCN7 PRPF3

Column: JHA2-3-475-s003.docx-0-Gene_2
Caption: in the two representative families with several cases of HM are reported in Tables S2–**S5**  Supporting Information  Click here for additional data file
Genes (5): TYRO3 PTEN PRPF3 CLCN7 MED12

Column: JHA2-3-475-s001.docx-0-Gene_1; JHA2-3-475-s001.docx-0-Gene_2
Caption: both affected cases of each family and found 7 SV in family #126 (Table **S4**)  Supporting Information  Click here for additional data file
Genes (5): CLCN7 VAV2 ARHGAP18 CCNB1 EXOC3L2
